Gene lists read by software from the paper's tables and supplementary files (Rummagene). Names were converted to human gene symbols, whatever the organism studied; row order is not kept.

Genes (38): ADGRA1 B3GNT7 BAGE BCL11A CLU COQ8A CRMP1 DGKB DHX32 DPY19L1 DUSP1 EMB EN2 EPHA8 ETV5 FCGR2A GOLGA6L1 GOLGA8O IDS INSIG1 KAZN KIF26A LRRC74A MN1 MOB2 MUC2 NCAPG2 NEURL1B NGEF NOS1 OR4C46 PRIMA1 PRTG SENP5 SLURP1 SPRY3 TTC34 ZNF595
Column: 12881_2019_Article_835.nxml--Nearest_Gene
Caption: maximize the number of FDR significant peaks at an adjusted p < 0.05. Table **3**  Annotated DMR’s Associated with Gestational AgeMUC2NCAPG2LINC00051OR4C46GOLGA6L1FLJ36000MIR4483ZNF595EMBPRTGSPRY3DHX32ADGRA1MOB2HAVCR1P1BCL11AMIR4436AACTR3BP2BAGEGUSBP4TAAR3INSIG1EN2LOC654342MIR3675MIR4472–1LOC642929SENP5TTC34FCGR2AADCK3LOC441666NOS1LINC01257KIF26AELK2APROCK1P1B3GNT7NGEFLOC100129027MN1ETV5LOC100133461NEURL1BDUSP1DPY19L1CLUIDSLRRC74APRIMA1SLURP1KAZNEPHA8GOLGA8OCRMP1DGKB

Genes (240): ABTB3 ACSM2A ADAM12 ADARB2 ADGRA1 ADGRA3 ADGRL4 ADO AKT2 ALG10 ALG10B ALLC ANKRD30BL ANKRD36 ANO1 ANO3 ARHGAP11B ARHGEF7 ARPC5L ASGR1 ASS1 ATRNL1 BAGE BCL11A C12orf42 C1QTNF3 C1orf159 CAPN13 CBLN4 CCNB3 CCT8L2 CDK17 CENPC CERKL CFAP61 CHD6 CHN2 CLSTN3 CLU COL5A3 COXFA4 CPS1 CPZ CSF3R CSMD3 CWH43 DAO DAPK1 DCC DENND1A DGKB DHX32 DLGAP2 DOCK1 DPY19L1 DUSP1 EDIL3 EIPR1 ELL EMB EPHA3 EPN2 EVC2 FAM153A FCGR2A FGF1 FOXD4L5 FRG1 FRMD4A FSTL5 FZR1 GATA5 GBA3 GLO1 GLT6D1 GNAT3 GOLGA6L1 GOLGA6L6 GOLGA8F GOLGA8O GPM6A GPRIN3 GRID2 GRIP1 GRIPAP1 GYPC HCN1 HFM1 HOOK1 HSD17B13 HTR1E HTR3B HUS1B IDS IGSF22 INSM1 IRX2 JAM3 JPH3 KANK3 KCNS3 KCNV1 KHDC4 KIF14 KMT2C KNDC1 KREMEN1 LMO1 LRFN5 LRRC74A MANBA MAP4K5 MAST2 MBP MFSD2A MMEL1 MPPED1 MROH5 MSH2 MUC2 MUC20 MYCBP2 MYO1G MYOM2 MYRIP NBPF1 NBPF10 NBPF14 NBPF20 NBPF9 NCAPG2 NCBP2AS2 NDUFAF5 NEDD4L NEO1 NEUROD2 NEXN NFATC1 NLGN4X NOS1 NOTCH2 NPBWR2 NTNG1 NUCLEOLIN OR10H1 OR4C46 OR4F16 OR4F17 OR4F21 OSBPL7 PARP10 PCDH11X PDCD2 PDCD6IP PDE1A PDE7B PIAS4 PKP1 PODXL POM121L12 POTEA POTEE POU1F1 POU4F1 PPARGC1A PPIAL4E PPP1R14C PRIM2 PRIMA1 PRIMPOL PRSS33 PRTG PSD3 PSPC1 PTCHD4 RBFOX1 RHOJ RIOK2 ROBO2 RPH3A RPH3AL RRAGB RSPO4 SACK1D SBNO2 SCFD1 SENP5 SGCZ SH3GL2 SHOX SLC12A7 SLC66A2 SLURP1 SMAD7 SOX8 SPANXN2 SPATA18 SPIN4 SPRR3 SPRY3 SSX2IP STAB2 STS SYT6 TAFA2 TBX18 TECPR2 TENM2 TENM4 TFAP2C TFRC TGIF2LX TMEM266 TMEM45B TMPRSS2 TNFAIP3 TP53AIP1 TPBG TPTE TRANK1 TRIM42 TRIM49B TRPM3 TSPAN12 TTC34 TXNRD1 UNC5A USP17L10 USP17L11 USP17L20 VIPR2 WASHC1 ZFP90 ZFYVE28 ZNF365 ZNF595 ZNF716 ZNF875 ZNF92 ZNF93
Column: 12881_2019_835_MOESM2_ESM.xlsx-Sheet1-Unnamed_8
Caption: We used the bioinformatics tools DiffBind and DESeq**2**  DMRs Associated with Preterm Birth. A tab delimitated table containing information for each DMR that was found to be associated to preterm birth with p < .01. The columns contain: Chromosome, DMR start location, DMR end location, with of DMR, base expression, log2FoldChange, p value, functional annotation and annotated nearest gene. (XLSX 55 kb)

Genes (446): AADACL4 ABLIM2 ABTB3 ACSS3 ACTR3B ADAM12 ADAMTS2 ADCY2 ADGRA1 ADGRA3 ADGRD1 ADGRE5 ADGRL3 AHCTF1 AHRR AKAP6 ALDH4A1 ALG10 ALG10B AMN ANKFN1 ANKRD30BL ANKRD36 ANO1 ANXA10 APBB2 ARHGAP11B ARL2BP ASB7 ASS1 ATF7IP2 ATP11A B3GNT7 BAGE BBX BCL11A BCL2 BEAN1 BFSP2 BMP2 BMPER BRSK2 BTBD9 C12orf75 C1GALT1C1 C1QTNF3 C1orf159 C2CD4C C5orf46 C8orf74 CACNA1C CACNG4 CAMK2A CAPN2 CAT CBLN4 CCDC179 CCDC54 CCDC57 CCZ1B CDC25A CDH11 CDH4 CDK2AP1 CEP135 CFAP61 CIC CLDN17 CLINT1 CLSTN3 CLU CLVS2 CMPK2 CNTNAP3B COG2 COL1A2 COL5A1 COL6A5 COL6A6 COQ8A CPAMD8 CPEB4 CPS1 CRMP1 CSMD1 CSMD3 CXCL17 CYP4F22 DCDC1 DCLK2 DEPTOR DGKB DHTKD1 DHX15 DHX32 DIAPH3 DLG2 DLGAP2 DMD DNAJB6 DPY19L1 DRC11 DRC7 DTX2 DUSP1 EBF4 EFNA5 EGR3 EIPR1 EMB EN2 EPHA3 EPHA4 EPHA8 EPHB1 EPN2 ETV5 EVC2 EXOC2 F13A1 FAM110B FAM181A FANCF FBN3 FBXL19 FBXO41 FCGR2A FCRL1 FERMT1 FGD3 FGF18 FOXD2 FOXD4L5 FOXL1 FRMD4A FSBP FSTL5 GABRP GATA5 GBA3 GC GLIS3 GLO1 GLRA1 GLT1D1 GLT6D1 GMDS GOLGA6L1 GOLGA8O GPR153 GRAMD2B GRAP GRHL2 GRIP1 GRK7 GRM7 GSG1L GTSE1 GYPC GZMM HAPSTR1 HCN1 HCRTR2 HFM1 HIF1A HLA-DQA2 HLF HNF4G HOOK1 HS3ST3A1 HTR3B HTT IDS IGFBP7 IGSF22 IL1R2 IL3RA INS-IGF2 INSIG1 IRX2 IRX4 IYD JAM3 JPH3 KATNAL2 KATNIP KAZN KCNJ6 KCNMA1 KCNN3 KCNQ2 KCNT1 KCNV1 KCTD17 KHDC4 KHDRBS3 KIF14 KIF1A KIF26A KLHDC4 KMT2C KNDC1 LAPTM5 LDLRAP1 LGALSL LHX5 LOXHD1 LRP8 LRRC4C LRRC74A LSP1 LY6D LY6H MB MBL2 MBOAT1 MDH2 MED13 MFSD2A MINDY2 MLF1 MMEL1 MN1 MOB2 MPL MPP7 MTMR14 MUC2 MYH9 MYO1G MYOM2 MYRIP NAIP NAP1L5 NBPF1 NBPF20 NBPF9 NCAPG2 NCBP2AS2 NCOR2 NDUFAF5 NDUFV2 NEO1 NEURL1B NEXN NFATC1 NGEF NKD1 NLGN4X NOS1 NOTCH2 NPHP4 NPIPB5 NRG3 NRIP1 NRN1 NRXN3 NTNG1 NXPH2 OLFM1 ONECUT1 OR10H1 OR11H12 OR4C46 OR4F16 OR4F17 OR4F21 OR5AN1 OSBPL7 OXR1 PABPC4L PALM2AKAP2 PARP8 PCDH10 PCDH11X PDCD2 PDE3A PDE6B PDE7B PDGFA PDZD9 PEX2 PHLDA1 PITPNM3 PKP1 PLA2R1 PLAC1 PLEKHA7 PLPP3 PODXL POFUT3 POM121L12 POMP POT1 POTEA POTEE POU4F1 PPARGC1A PPDPFL PPP1R14C PPP2R3B PRIM2 PRIMA1 PRKAG2 PRR16 PRRG3 PRSS33 PRSS35 PRTG PSMB1 PSMG4 PSPC1 PTPRT RAB5C RALGAPA2 RAPGEF2 RASA3 RASA4 RBFOX1 RBM28 RBM43 RD3 REEP3 REXO2 RGS3 RHOBTB1 RIN3 RNF111 RNF182 RNF7 ROBO2 RPH3AL RPS6KA2 RPS6KA3 RSPO4 RUMY2 RUMY4 SALL3 SCAPER SCFD1 SCN1A SCRG1 SDK2 SELENON SENP5 SFSWAP SH3GL2 SH3KBP1 SHOX SLC14A2 SLC15A5 SLC29A4 SLC35F1 SLC35F3 SLC6A19 SLC8A1 SLIT2 SLITRK3 SLURP1 SMAD6 SMC2 SMOC2 SNTG1 SOD2 SORBS1 SORCS3 SOX1 SOX17 SOX8 SPANXN2 SPATA45 SPHKAP SPIN4 SPRED2 SPRING1 SPRY3 SSTR4 SSX2IP STMN4 STOX2 STRA8 STS STT3B SYNDIG1 SYT2 TBC1D22A TBC1D23 TCERG1L TCF3 TENM4 THSD7B TINAG TM4SF1 TM6SF1 TM9SF3 TMEM114 TMEM132C TMEM182 TMEM242 TMEM250 TMEM278 TMEM45B TMEM47 TMPRSS2 TNFRSF11A TPK1 TPO TRA2A TRIM2 TRIM49B TRPM3 TTC34 TTC9B TWIST2 UBE2E2 UBE2I UNC5CL URI1 USP48 VAV2 VCX VIP VSIG4 WASF3 WASHC1 WDR25 WDR27 WNK2 YAF2 ZBTB20 ZBTB8A ZFYVE9 ZNF16 ZNF202 ZNF469 ZNF532 ZNF536 ZNF595 ZNF623 ZNF658 ZNF716 ZNF804A ZNF92 ZNF93 ZNRF4 ZPLD1
Column: 12881_2019_835_MOESM4_ESM.xlsx-Sheet1-Unnamed_8
Caption: significant differences in methylation between cases and controls, (p < 0.01) [see Additional file **4**]  DMRs Associated with Gestational Age. A tab delimitated table containing information for each DMR that was found to be associated to gestational age with p < .01. The columns contain: Chromosome, DMR start location, DMR end location, with of DMR, base expression, log2FoldChange, p value, functional annotation and annotated nearest gene. (XLSX 80 kb)

Paper: PMC6599230
